Paper: PMC11339344
Source: Rummagene, which extracts columns of genes from supplementary tables. Genes are given as human symbols even where the study used another organism, and not in the table's order.

Column: idr-17-3605.nxml-Table_2-Patient_ID
Genes (14): C5, TBL1XR1, C4A, C12orf57, C3, BBS9, PLAC8, SUPT20H, C7, POLR3H, C6, C2, C9, NUCLEOLIN
